Source: Rummagene, which extracts columns of genes from supplementary tables. Genes are given as human symbols even where the study used another organism, and not in the table's order.

Genes (5): RPS18, RPS21, RPS20, RPS23, RPS19
Column: SC-014-D3SC00519D-s003.pdf-1-S17

Paper: PMC10231310
